Paper: PMC8168519
Source: Rummagene, which extracts columns of genes from supplementary tables. Genes are given as human symbols even where the study used another organism, and not in the table's order.

Column: 2019_245639_Supplementary_Table2.xlsx-Table_S2-Genes_significantly_regulated_after_ALDH1A2_depletion_by_enhancer_blockage_using_dCas9-KRAB_system_in_Jurkat
Genes (95): ABHD17A, ADORA2A, AK4, ALDH16A1, ALDH1A2, ALDOA, ALDOC, AMH, ANKZF1, ARMC5, ATP5F1D, BAD, BEND5, BHLHE40, BNIP3, C12orf57, CD4, CERCAM, CTXN1, DDIT4, DOHH, EGLN1, EMC6, ENO1, FAAP20, FGD5, GBE1, GNA15, GPI, GUK1, H1-10, HES4, HK1, HK2, IFITM1, IGFBP2, IL32, JAM3, JUNB, KDM4B, LDHA, LGMN, LIME1, MAP1S, MBD3, MEX3D, MIB2, MKNK2, MOB3A, MRPL12, MVD, MXD3, MZF1, NDRG1, NRN1, NUDT18, P4HA1, PAGR1, PARD6A, PDK1, PFKFB3, PFKFB4, PFKL, PI16, PIDD1, PKM, PLAC8, PLEKHF1, PLOD1, PMF1, POFUT4, POLG, PPFIA4, PPP1R16B, PTPRCAP, RASSF7, SAC3D1, SBK1, SCAND1, SELENOW, SIT1, SLC16A3, SLC29A4, SLC2A1, SLC2A3, SPON2, TMEM44, TPI1, UNC93B1, VEGFA, WDR54, YDJC, YIF1A, ZC3H10, ZDHHC24

Column: 2019_245639_Supplementary_Table2.xlsx-Table_S2-Unnamed_4
Genes (16): ASNS, ASS1, CASD1, CCDC138, CD58, CENPQ, ITGB3BP, LONRF1, LRRCC1, PSAT1, SLC18A2, SLC7A11, TAF1D, TMEM126B, ZNF107, ZNF354A
